Source: Rummagene, which extracts columns of genes from supplementary tables. Genes are given as human symbols even where the study used another organism, and not in the table's order.

Genes (1048): AARS1 ABCF1 ABLIM1 ACADVL ACLY ACOT7 ACP1 ACTB ADA2 ADAM15 ADARB1 ADCY3 ADD1 ADIPOR1 ADRM1 ADSL AHCY AHNAK AHSP AIDA AIF1 AIMP2 AK2 AKR1A1 AKR1C3 AKR7A2 ALAS2 ALDH9A1 ALG3 ALOX5 AMFR ANAPC5 ANP32B ANXA2 AP2M1 APEX1 APLP2 APRT ARF4 ARHGAP4 ARHGAP45 ARHGDIA ARHGDIB ARHGEF6 ARL2 ARL6IP1 ARPC1A ASCC2 ASGR1 ASPM ASS1 ATF4 ATIC ATOX1 ATP1A1 ATP1B3 ATP5F1A ATP5F1B ATP5F1C ATP5F1D ATP5F1E ATP5IF1 ATP5MC1 ATP5MC2 ATP5ME ATP5MJ ATP5PB ATP5PD ATP5PF ATP5PO ATP6V0C ATP6V1D AURKA AURKAIP1 AVPI1 B2M B4GALT3 BANF1 BCKDK BCL2L1 BCL2L13 BEX3 BLVRB BNIP3 BNIP3L BOLA2 BPGM BRD2 BRIX1 BRMS1 BSDC1 BSG BST2 BTBD2 BTF3 BTG2 BTK BUB3 BUD31 BZW2 C19orf53 C1QBP C4BPB C6orf62 C9orf78 CA1 CA4 CALM1 CALR CAMLG CARHSP1 CARM1 CASC3 CAT CAVIN1 CAVIN2 CBS CCDC6 CCDC86 CCNB2 CCNI CCR2 CCR6 CCT2 CCT3 CCT7 CCT8 CD151 CD2BP2 CD302 CD37 CD48 CD68 CD81 CDC16 CDC20 CDC25B CDC34 CDC37 CDC42 CDC42EP4 CDIPT CDK2AP1 CDK4 CDKN2D CEBPA CENPB CENPN CES3 CETN2 CFP CGA CHCHD2 CHD8 CHMP5 CHPT1 CIB1 CISD1 CKAP5 CKB CKS1B CKS2 CLCN7 CLEC2D CLNS1A CNIH4 CNPY2 CNPY3 COASY COL7A1 COMMD4 COMT COPA COPS3 COX17 COX4I1 COX5A COX5B COX6A1 COX6B1 COX6C COX7A2 COX7A2L COX7B COX7C COX8A COXFA4 CPS1 CREG1 CRIP1 CRTC3 CSE1L CSF1R CSNK1E CSNK2B CTBS CTNNA1 CTSB CTSD CTSH CTSS CUTA CYB5B CYB5R3 CYC1 CYP4F3 DAD1 DARS1 DBI DCAF6 DCTN2 DCTPP1 DDA1 DDB1 DDIT4 DDT DDX1 DEGS1 DEK DERA DGLUCY DGUOK DHX15 DIABLO DKC1 DNAJA1 DNAJA3 DNAJA4 DNAJB2 DNAJC8 DNM3 DNMT1 DPM2 DPY30 DSG2 DSTN DUSP22 DYNC1LI2 DYNLL1 DYNLRB1 E2F2 EBNA1BP2 EBP ECH1 ECHS1 ECT2 EDF1 EEF1A1 EEF1A2 EEF1B2 EEF1D EEF1E1 EEF1G EEF2 EFNA1 EIF1 EIF1AY EIF1B EIF2AK1 EIF2S3 EIF3A EIF3B EIF3D EIF3E EIF3F EIF3G EIF3H EIF3I EIF3K EIF3L EIF3M EIF4A1 EIF4A2 EIF4A3 EIF4B EIF5A EIF6 ELOB ELOC EMD EMG1 ENO1 EPB42 EPRS1 ERAL1 ERGIC3 ERH ERP29 ESD ESYT1 ETF1 ETFA ETFB EZR F13A1 F2R F8A1 FADS1 FAM3A FAM50A FAM89B FASN FAU FBL FBXO7 FCN1 FDFT1 FECH FEN1 FGD2 FGG FGL2 FH FIBP FIS1 FKBP11 FKBP8 FOLR1 FOXJ2 FOXO3 FOXO4 FSCN1 FTH1 FURIN GABARAPL2 GAGE12B GAL GAR1 GART GCHFR GCN1 GFUS GGA1 GGCT GHITM GIMAP4 GINS2 GIPC1 GLA GLO1 GLRX5 GLUD1 GMPR GNAS GNPDA1 GOT2 GP9 GPI GPR137 GPS1 GPX1 GRINA GSPT1 GSTO1 GSTP1 GTF2A2 GTF3A GTPBP3 GTPBP4 GUK1 GUSB GYPB GYPC GYPE H1-0 H1-2 H2AC25 H2AZ1 H2BC21 H3-3A HACD2 HACD3 HACL2 HAGH HAL HAX1 HBA1 HBB HBD HBE1 HBG1 HBQ1 HBZ HCFC1 HCFC1R1 HCK HDAC1 HDDC2 HDGF HEBP1 HIGD2A HINT1 HK1 HLA-A HLA-B HMBS HMG20B HMGCS1 HMGN1 HMGN2 HNRNPA2B1 HNRNPAB HNRNPD HNRNPH1 HNRNPM HNRNPR HNRNPUL2 HPRT1 HPS1 HPSE HSP90AA1 HSP90AB1 HSP90B1 HSPA6 HSPA8 HSPA9 HSPB1 HSPD1 HSPE1 HTATIP2 HYAL1 ID1 ID2 ID3 IER3 IFNAR2 IFT38 IGF2BP2 IGFBP1 ILF2 ILK IMMT IMP3 IMP4 IMPDH2 IRAK1 ISCA1 ISCU ITGAL ITGB1 ITGB1BP1 ITGB2 ITGB3 ITIH5 ITPR3 JUND KARS1 KAT2B KCNJ2 KCTD12 KHDRBS1 KIAA0319L KLF1 KLHDC3 KPNB1 KRT1 KRT10 KRT8 KYNU LAGE3 LAMA5 LAPTM4B LDHA LDHB LDLR LEPROT LGALS9 LHPP LILRA5 LILRB2 LMO2 LPIN2 LSM2 LSM3 LSM4 LSM5 LTB LY86 LYL1 LYST LYZ MAP1S MAP2K2 MARF1 MAT2A MAT2B MATR3 MAX MBNL3 MCM3 MCM6 MCM7 MCOLN1 MDH1 MDH2 MED25 METAP2 MGST2 MGST3 MIF MKRN1 MOCOS MORF4L1 MPP1 MPPE1 MRPL11 MRPL13 MRPL18 MRPL22 MRPL24 MRPL3 MRPL33 MRPS11 MRPS12 MRPS15 MRPS17 MRPS18B MRPS18C MRPS22 MRPS30 MS4A6A MSH3 MSH6 MSLN MT1E MT2A MTCH1 MUC1 MUC6 MYC MYDGF MYG1 MYL4 MYL6 MYL6B MYO1F NACA NAE1 NAGK NAP1L4 NARS1 NBPF10 NCF2 NCK2 NCKAP1L NCOA1 NCOA4 NCOR2 NDRG1 NDUFA1 NDUFA13 NDUFA2 NDUFA6 NDUFA8 NDUFAB1 NDUFAF3 NDUFB11 NDUFB2 NDUFB3 NDUFB5 NDUFB7 NDUFB8 NDUFS3 NDUFS4 NDUFS5 NDUFS7 NDUFV1 NDUFV2 NECAP2 NEDD8 NENF NFIX NGRN NHP2 NINJ2 NME1 NME1-NME2 NME4 NOL7 NONO NOP2 NPL NPM3 NQO1 NRGN NSA2 NTAN1 NTS NUCB1 NUCKS1 NUCLEOLIN NUDC NUSAP1 OAZ1 OAZ2 ODC1 OIP5 OPTN OSBP2 P4HB PA2G4 PADI4 PAICS PAM PAQR4 PARK7 PARP1 PCBP2 PCID2 PCLAF PCNA PCNP PDCD10 PDCD5 PDCD6 PDHA1 PDHB PDZK1IP1 PEBP1 PECAM1 PEMT PERP PFAS PFDN5 PFKP PGGHG PGLS PGM1 PGRMC1 PHB2 PHGDH PHIP PIK3R2 PIM1 PIN1 PINK1 PIP4K2A PITX1 PLCL2 PLEK2 PLOD1 PLOD2 PLS3 PNN PNPLA2 POFUT1 POLD2 POLE3 POLR1D POLR2A POLR2F POLR2G POLR2H POLR2I POMP PON2 PPA1 PPBP PPDPF PPIA PPIH PPM1A PPM1G PPP1CC PPP1R14B PPP2CA PPP2R1A PPP3R1 PPP6C PRC1 PRDX1 PRDX2 PRDX4 PRDX6 PRICKLE4 PRMT1 PRPF8 PRPS1 PRR5 PSMA1 PSMA4 PSMA5 PSMB1 PSMB2 PSMB3 PSMB4 PSMB5 PSMB6 PSMB7 PSMC1 PSMC2 PSMC3 PSMC5 PSMC6 PSMD12 PSMD4 PSMD6 PSME4 PSMF1 PSMG2 PTBP1 PTDSS1 PTGES3 PTGS1 PTGS2 PTMA PTMS PTOV1 PTPRC PTS PTTG1 PUF60 RAB8B RABEPK RABGGTB RAC1 RACK1 RAD23A RALGDS RAN RANBP1 RANBP10 RAP1GAP RAPGEF1 RARS1 RASIP1 RBBP7 RBM10 RBM14 RBM38 RBX1 RCN1 RDH11 RETREG2 REXO2 RGS10 RHBDF2 RHEB RHOB RHOC RING1 RIOK3 RNF10 RNF11 RNF14 RNF7 ROCK2 ROPN1B RPA1 RPA2 RPA3 RPIA RPL10A RPL11 RPL12 RPL13 RPL13A RPL14 RPL17 RPL18 RPL18A RPL19 RPL21 RPL22 RPL23 RPL23A RPL24 RPL27 RPL27A RPL29 RPL3 RPL30 RPL31 RPL32 RPL34 RPL35 RPL35A RPL36 RPL36A RPL36AL RPL37A RPL38 RPL39 RPL4 RPL41 RPL5 RPL6 RPL7 RPL7A RPL8 RPL9 RPLP0 RPLP1 RPN2 RPP21 RPP40 RPS10 RPS11 RPS12 RPS14 RPS15 RPS15A RPS16 RPS17 RPS18 RPS19 RPS2 RPS20 RPS21 RPS24 RPS25 RPS27 RPS27A RPS27L RPS29 RPS3 RPS3A RPS4X RPS5 RPS6 RPS7 RPS8 RPSA RRAGA RRAGD RRM1 RSL1D1 RSL24D1 RTRAF RUNDC3A RUSC1 RWDD1 S100A10 S100A13 S100A8 S100A9 SAC3D1 SAE1 SCAMP3 SCD SDF2L1 SDHA SDHB SEC11A SEC14L1 SEC61A1 SEC61B SEC61G SELENBP1 SEMA6B SERPINB6 SET SF3A2 SF3B4 SFN SGK1 SH2B3 SH3BGRL3 SH3GLB2 SHC1 SHMT2 SIAH2 SIGMAR1 SIVA1 SKP1 SKP2 SLC14A1 SLC1A5 SLC22A4 SLC25A3 SLC25A37 SLC25A5 SLC25A6 SLC27A2 SLC2A1 SLC38A1 SLC38A2 SLC44A1 SLC4A1 SLC66A2 SLC6A8 SLC7A2 SLC7A5 SMOX SMS SNCA SNN SNRNP70 SNRPB SNRPB2 SNRPC SNRPD2 SNRPF SNRPG SNU13 SNX3 SOD1 SP1 SPCS1 SPCS2 SPSB3 SPTA1 SQSTM1 SRM SRP14 SRP9 SRRM2 SSBP1 SSBP3 SSR4 ST13 ST3GAL1 ST6GALNAC4 STARD7 STAU1 STIP1 STOM STRAP STX10 SUMO3 SYDE1 TARS1 TAX1BP1 TBC1D10B TBCA TCEAL4 TECR TENT5A TENT5C TERF2IP TESC TFDP1 TFG TFRC TGM2 THOC7 TIMM23 TK1 TM4SF1 TMCC2 TMCO1 TMED3 TMEM106C TMEM126B TMEM147 TMEM14B TMEM158 TMEM183A TMEM59 TMEM97 TMEM9B TMOD1 TMSB10 TMSB4X TMX1 TNRC6B TNS1 TOMM20 TOMM34 TOMM40 TOP2A TPI1 TPM1 TPM2 TRAK2 TRAP1 TRAPPC2L TRIM10 TRIM21 TRIM58 TRIP12 TRIP13 TRIP6 TRMT112 TRMT5 TSPAN5 TSPAN8 TTC3 TUBA1A TUBA1B TUBA1C TUBB TUBB1 TUBG1 TUFM TXN TYMS TYROBP U2AF2 UBA1 UBA52 UBAC1 UBAP1 UBB UBE2C UBE2D3 UBE2E1 UBE2I UBE2M UBR4 UBXN1 UCP2 UFC1 UQCRC1 UQCRFS1 UQCRH UQCRQ URM1 UROD UROS UXT VCAN VDAC1 VDAC3 VEGFB VHL VKORC1 VPS28 VPS35 VPS37B VTI1B WASF2 WBP2 WDR18 WDR26 WDR4 WDR82 WNK1 WTAP XK XPNPEP1 XPNPEP3 XPO1 XPO7 XRCC6 YARS1 YBX1 YOD1 YWHAE YWHAQ YY1AP1 ZMPSTE24 ZNF185 ZNF428 ZNF593 ZNF674 ZNHIT1 ZNHIT3
Column: pone.0327945.s007.xlsx-Sheet1-ALI-related_genes

Genes (145): ACADVL ACP1 ACTB AHSP AKR1A1 AKR1C3 ALDH9A1 ALOX5 ANXA2 APEX1 ASS1 ATF4 BCL2L1 BLVRB BNIP3 C1QBP CALM1 CALR CAT CBS CDC42 CDK4 COMT COX4I1 COX5A COX6B1 CTSB CTSD CYB5R3 CYC1 DNMT1 DYNLL1 ECHS1 EEF1A1 EEF2 EIF2AK1 ETFA ETFB FASN FH FOXO3 FOXO4 FTH1 GAL GLA GLO1 GLUD1 GPX1 GSTO1 GSTP1 GTPBP3 HBA1 HBB HDAC1 HLA-B HPRT1 HSP90AA1 HSP90AB1 HSP90B1 HSPA8 HSPA9 HSPB1 HSPD1 IMMT ISCU ITGAL ITGB1 ITGB2 ITGB3 JUND KCNJ2 LDHA LDLR MAP2K2 MDH2 MGST2 MIF MRPL3 MRPS22 MUC1 MYC NCF2 NDRG1 NDUFA1 NDUFA2 NDUFA6 NDUFA8 NDUFB8 NDUFS3 NDUFS4 NDUFS7 NDUFV1 NDUFV2 NQO1 ODC1 P4HB PARK7 PARP1 PCNA PDHA1 PECAM1 PIN1 PINK1 PON2 PPIA PRDX1 PRDX2 PRDX4 PRDX6 PTGS1 PTGS2 PTS RAC1 RPA1 RPS27A S100A8 S100A9 SCD SDHA SDHB SGK1 SHC1 SIGMAR1 SLC25A3 SLC2A1 SLC4A1 SNCA SOD1 SP1 SQSTM1 STIP1 TFRC TGM2 TOP2A TPM1 TRAP1 TRMT5 TUFM TXN UCP2 UQCRFS1 UQCRQ VDAC1 VHL YBX1
Column: pone.0327945.s009.xlsx-Sheet1-ALI-related_OS_genes

Genes (20): ACTB CAT COX4I1 HSP90AA1 HSP90AB1 HSPA8 HSPA9 HSPD1 LDHA MYC NDUFS3 PARK7 PRDX1 SDHA SDHB SNCA SOD1 TXN UQCRFS1 VDAC1
Column: pone.0327945.s011.xlsx-Sheet1-Unnamed_1

Genes (8): HSP90AB1 HSPA8 HSPA9 NDUFS3 SNCA SOD1 TXN VDAC1
Column: pone.0327945.s012.xlsx-Sheet1-Unnamed_0

Paper: PMC12282930
